Paper: PMC10618951
Source: Rummagene, which extracts columns of genes from supplementary tables. Genes are given as human symbols even where the study used another organism, and not in the table's order.

Column: cbm-20-748.nxml--Molecule
Caption: **Table 1**  Components in ERS signaling implicated in OCARID1AANKRD1AGTR1CARM1GRP78PDIp62PHLDA1ROR2TwistTUSC3UCHL1WWOXXBP1
Genes (11): AGTR1, ANKRD1, ARID1A, CARM1, HSPA5, PHLDA1, ROR2, TUSC3, UCHL1, WWOX, XBP1
